Paper: PMC10182089
Gene lists read by software from the paper's tables and supplementary files (Rummagene). Names were converted to human gene symbols, whatever the organism studied; row order is not kept.

Column: 41419_2023_5837_MOESM6_ESM.xlsx-Sheet1-Gene_id
Caption: methylation of histones (such as H4R3, H3R8) regulates its target gene’s transcriptional expression [7, **1**]  Supplementary Table 1
Genes (693): ABAT, ABCA12, ABCA5, ABCB4, ABHD4, ABI3BP, ACSL1, ACSL6, ACSS2, ACTC1, ADAM12, ADAM33, ADAMTS12, ADAMTS14, ADAMTS5, ADAMTSL1, ADAMTSL3, ADAMTSL4, ADGRL1, ADM, AGMAT, AKR1B1, AKR1C1, AKR1C3, ALDH3B1, AMIGO2, AMPD3, AMZ1, ANGPTL4, ANO2, ANO9, ANTXR1, ANXA8, ANXA8L1, AOX1, APOL3, APOL6, APOLD1, ARHGAP29, ARHGAP31, ARHGEF16, ARHGEF6, ARID5B, ARRB1, ASIC2, ASPNAT, ASTN2, ATAD3C, ATP1A2, ATP5MF-PTCD1, AVPI1, AXIN2, B3GLCT, B3GNT9, B4GALT2, BAAT, BAIAP3, BATF3, BCAM, BCAT1, BCL2, BDH1, BGN, BIRC3, BMP2K, BMP4, BST2, BTF3L4, C13orf46, C1QTNF1, C1QTNF5, C1orf115, C1orf116, C3, C5AR1, C6orf58, CA12, CA2, CADM4, CALB2, CAMK2B, CAPS2, CASP1, CAVIN2, CCDC171, CCDC28A, CCDC80, CCDC85B, CCL2, CCL20, CCM2L, CCN3, CCN5, CCND1, CCND2, CCR10, CD163L1, CD24, CDC42EP3, CDC42EP4, CDH1, CDH13, CDH24, CDHR1, CDK15, CDK3, CDS1, CEBPB, CEMIP, CEP128, CFAP73, CFH, CHAC1, CHGB, CHMP2B, CHST13, CIART, CIMAP1B, CITED4, CLDN11, CLDN16, CLDN3, CLEC4E, CLGN, CLTCL1, CLU, CMKLR2, CMTM3, CMTM7, CNN1, CNNM4, COL17A1, COL1A1, COL5A1, COPRS, CORO2B, COXFA4L3, CPEB1, CPVL, CRABP2, CREB3L1, CRMP1, CRTAC1, CRYBG2, CRYM, CSF2, CSF2RA, CSKMT, CSRP2, CTIF, CTSH, CTSS, CTTNBP2, CXADR, CXCL1, CXCL16, CXCL2, CXCL3, CXCL8, CYGB, DAB2IP, DBNDD2, DDIT4, DERPC, DGKG, DHRS3, DKK1, DLGAP1, DNAH1, DNAH10, DNAH11, DNHD1, DOCK10, DOCK3, DOCK4, DPYD, DPYSL3, DPYSL5, DRC10, DSC2, DSP, DYSF, ECM1, EDIL3, EDN1, EDN2, EEF2, EEIG2, EFEMP2, EFNA1, ELOVL4, ELOVL7, EML1, EMP1, ENC1, ENPP3, ENPP5, ENTPD7, EPB41L4A, EPCAM, EPHA10, EPHA7, EPHB1, EPN2, ERICH5, ERO1A, EVL, EXOC3L1, EXOC3L4, EZR, F2RL1, FABP3, FAM110B, FAM110C, FAM156A, FAM169A, FAM184A, FAM20C, FAM89B, FAM90A22, FBLN7, FBXL8, FCGBP, FEZ1, FGFR2, FHL3, FLG, FLG2, FMN2, FN1, FOLR1, FOXA1, FOXD1, FOXP2, FRMD4A, FRMD4B, FRY, FSTL1, FSTL3, FUT9, FXYD2, FXYD6, FXYD6-FXYD2, GABRA5, GADD45B, GALNT12, GALNT14, GATA5, GATA6, GBP3, GBP4, GCNT2, GCNT3, GDNF, GFOD1, GJD3, GLI1, GLIS1, GLUL, GNG7, GOLGA7B, GPC4, GPR132, GPR137B, GPRC5B, GPRC5C, GPX3, GRIN2A, GSG1L, GUCY1A1, GUCY1A2, GXYLT2, HAPLN3, HERC3, HES1, HES7, HHAT, HHIPL2, HMCN1, HMGA2, HOXA3, HOXA4, HOXC13, HRNR, HS3ST3B1, HS6ST1, HSPA12A, HSPG2, HTRA1, ICAM1, ICAM2, IFFO2, IFI30, IGDCC4, IGFBP3, IGFBP4, IGFBP5, IGFBP7, IL27RA, IL6, IL6R, ILDR2, IMPA2, INA, INPP4B, INS-IGF2, IRAK2, IRF5, IRS1, ITGA4, ITGB3, ITGB3BP, ITGB4, ITGBL1, ITIH5, JUP, KANK2, KBTBD11, KCNA7, KCNAB3, KCNB1, KCNG1, KCNH1, KCNIP3, KCNJ16, KCNK15, KCNK2, KCNQ3, KCNS3, KCP, KIF26B, KIT, KL, KLF6, KLHDC7A, KLRC2, KNDC1, KRT4, KRT81, KYAT1, LAMA5, LAMC2, LAT2, LBHD2, LCN2, LDLRAD2, LGR4, LIMK2, LIPH, LMF1, LMO4, LOC102724428, LONRF1, LOXL2, LOXL3, LRTOMT, LTB, LYPD1, LZTS1, MACROH2A2, MAEL, MAFK, MAMDC2, MAN1A1, MANSC1, MAP1LC3A, MAP1LC3C, MAP3K8, MAP7, MAPK8IP2, MATK, MCAM, MDGA1, MEGF6, MEST, METRNL, MEX3B, MFGE8, MFSD6, MGAT4A, MGLL, MID1, MID2, MISP, MITF, MLPH, MME, MMP15, MMRN2, MN1, MNX1, MOK, MPZL3, MSLN, MTM1, MTSS2, MXD3, MYH10, MYLIP, MYO1D, MYO5C, MZT1, NAALADL2, NATD1, NCALD, NEBL, NEFL, NEGR1, NEURL3, NFATC2, NFKBIZ, NGF, NIPAL4, NKD2, NME1-NME2, NOS3, NOXA1, NPM2, NPR3, NPTX1, NPTXR, NPY1R, NR1H4, NREP, NRG1, NRK, NRP2, NRXN3, NTF3, NTN1, NTN4, NTNG1, OAS2, OCLN, ODAPH, OLFML2B, OTULINL, PADI1, PAG1, PAMR1, PAPLN, PAPPA, PAPPA2, PARD3B, PCDH20, PCK2, PCYT2, PDE1C, PDE4D, PDE6B, PDE9A, PDGFRB, PDGFRL, PDLIM2, PDLIM4, PDZD7, PELI3, PER3, PEX6, PGM2L1, PIM1, PLAT, PLCXD2, PLEK, PLEKHA7, PLEKHB2, PLEKHG4, PLEKHH2, PLIN4, PLPP3, PLPP4, PNCK, PNMA8A, PNPLA3, POLR3D, PORCN, POU3F3, POU6F1, PPFIA3, PPFIA4, PPME1, PPP1R14C, PPP1R1A, PPP1R3B, PPP1R3G, PPP2R2C, PRDX2, PRICKLE1, PRKCQ, PROCR, PRPS1, PRR16, PRRG4, PRSS23, PSG4, PSG5, PTCH1, PTGES3L-AARSD1, PTGIS, PTGS2, QPCT, RAB17, RAB6B, RASEF, RASGEF1B, RASL12, RCAN3, RDH10, RETREG1, RGS5, RGS9, RILP, RNF157, RNF167, RNFT1, RPL32, RPL36, RPS18, RPS28, RPS6KA5, RPS6KA6, RPUSD4, RRAGD, RTL8B, RUNX2, S100A1, S100A2, S100A4, S1PR3, SAA2, SAA2-SAA4, SCARA3, SCARF1, SCART1, SCD, SDK1, SELENOM, SEMA3B, SEMA3G, SEMA5A, SEMA6A, SEMA7A, SERINC2, SERPINA6, SERPINB8, SERPINE1, SERPINE2, SERPINF2, SERPINH1, SERTAD4, SFRP4, SGMS1, SH3BP1, SH3RF3, SH3TC2, SHANK2, SHC3, SHISA9, SHISAL1, SHROOM3, SIGLEC15, SIK1, SIRT2, SKIDA1, SKP2, SLAIN1, SLC16A13, SLC17A1, SLC17A3, SLC29A2, SLC2A2, SLC34A2, SLC34A3, SLC37A1, SLC3A2, SLC41A1, SLC43A2, SLC4A10, SLC6A12, SLC6A16, SLC7A5, SLC8A1, SLCO3A1, SLCO4A1, SLCO4C1, SLITRK5, SLX1B, SMTNL2, SNAI2, SNAP25, SNX10, SORT1, SOX9, SPINT1, SPMAP2, SPMIP1, SPNS3, SPOCK1, SPP1, SRSF12, ST3GAL5, STAT1, STAT4, STAT5A, STC1, STC2, STOX2, STXBP6, STYK1, SUSD5, SYNC, SYNGR3, SYNPO2, SYT15B, SYT16, SYTL1, TAGLN, TAGLN3, TBC1D10C, TENT5B, TFCP2L1, TGFB2, TGM1, THSD4, THY1, TICAM2, TINAGL1, TK2, TLL2, TM4SF19, TM7SF2, TMEFF1, TMEM120B, TMEM144, TMEM154, TMEM158, TMEM255A, TMEM8B, TMEM98, TMOD2, TNFAIP2, TNFAIP3, TNFAIP6, TNFAIP8, TNNC1, TNRC6C, TNS1, TPCN1, TPK1, TRABD2B, TRIB1, TRIB2, TRIM47, TRIM6-TRIM34, TRPC3, TRPC4, TSPAN11, TSPAN15, TSPAN18, TSPAN33, TTC39A, TTLL7, TUBA4B, TUBGCP5, TXNRD2, TYMP, UCP2, UGT3A2, ULK2, UNC5B, UPB1, UPK3B, VASN, VAV3, VCAM1, VPS51, VSTM2L, VWA1, WIPF3, WNT2B, WNT5A, WNT5B, WSCD1, XKR7, ZDHHC15, ZHX1-C8orf76, ZHX2, ZMYND12, ZNF385D, ZNF474, ZNF488, ZNF503, ZNF853

Column: 41419_2023_5837_MOESM6_ESM.xlsx-Sheet1-Gene_name
Caption: methylation of histones (such as H4R3, H3R8) regulates its target gene’s transcriptional expression [7, **1**]  Supplementary Table 1
Genes (694): ABAT, ABCA12, ABCA5, ABCB4, ABHD4, ABI3BP, ACSL1, ACSL6, ACSS2, ACTC1, ADAM12, ADAM33, ADAMTS12, ADAMTS14, ADAMTS5, ADAMTSL1, ADAMTSL3, ADAMTSL4, ADGRL1, ADM, AGMAT, AKR1B1, AKR1C1, AKR1C3, ALDH3B1, AMIGO2, AMPD3, AMZ1, ANGPTL4, ANO2, ANO9, ANTXR1, ANXA8, ANXA8L1, AOX1, APOL3, APOL6, APOLD1, ARHGAP29, ARHGAP31, ARHGEF16, ARHGEF6, ARID5B, ARRB1, ASIC2, ASPNAT, ASTN2, ATAD3C, ATP1A2, ATP5MF-PTCD1, AVPI1, AXIN2, B3GLCT, B3GNT9, B4GALT2, BAAT, BAIAP3, BATF3, BCAM, BCAT1, BCL2, BDH1, BGN, BIRC3, BMP2K, BMP4, BST2, BTF3L4, C13orf46, C1QTNF1, C1QTNF5, C1orf115, C1orf116, C3, C5AR1, C6orf58, CA12, CA2, CADM4, CALB2, CAMK2B, CAPS2, CASP1, CAVIN2, CCDC171, CCDC28A, CCDC80, CCDC85B, CCL2, CCL20, CCM2L, CCN3, CCN5, CCND1, CCND2, CCR10, CD163L1, CD24, CDC42EP3, CDC42EP4, CDH1, CDH13, CDH24, CDHR1, CDK15, CDK3, CDS1, CEBPB, CEMIP, CEP128, CFAP73, CFH, CHAC1, CHGB, CHMP2B, CHST13, CIART, CIMAP1B, CITED4, CLDN11, CLDN16, CLDN3, CLEC4E, CLGN, CLTCL1, CLU, CMKLR2, CMTM3, CMTM7, CNN1, CNNM4, COL17A1, COL1A1, COL5A1, COPRS, CORO2B, COXFA4L3, CPEB1, CPVL, CRABP2, CREB3L1, CRMP1, CRTAC1, CRYBG2, CRYM, CSF2, CSF2RA, CSKMT, CSRP2, CTIF, CTSH, CTSS, CTTNBP2, CXADR, CXCL1, CXCL16, CXCL2, CXCL3, CXCL8, CYGB, DAB2IP, DBNDD2, DDIT4, DERPC, DGKG, DHRS3, DKK1, DLGAP1, DNAH1, DNAH10, DNAH11, DNHD1, DOCK10, DOCK3, DOCK4, DPYD, DPYSL3, DPYSL5, DRC10, DSC2, DSP, DYSF, ECM1, EDIL3, EDN1, EDN2, EEF2, EEIG2, EFEMP2, EFNA1, ELOVL4, ELOVL7, EML1, EMP1, ENC1, ENPP3, ENPP5, ENTPD7, EPB41L4A, EPCAM, EPHA10, EPHA7, EPHB1, EPN2, ERICH5, ERO1A, EVL, EXOC3L1, EXOC3L4, EZR, F2RL1, FABP3, FAM110B, FAM110C, FAM156A, FAM169A, FAM184A, FAM20C, FAM89B, FAM90A22, FBLN7, FBXL8, FCGBP, FEZ1, FGFR2, FHL3, FLG, FLG2, FMN2, FN1, FOLR1, FOXA1, FOXD1, FOXP2, FRMD4A, FRMD4B, FRY, FSTL1, FSTL3, FUT9, FXYD2, FXYD6, FXYD6-FXYD2, GABRA5, GADD45B, GALNT12, GALNT14, GATA5, GATA6, GBP3, GBP4, GCNT2, GCNT3, GDNF, GFOD1, GJD3, GLI1, GLIS1, GLUL, GNG7, GOLGA7B, GPC4, GPR132, GPR137B, GPRC5B, GPRC5C, GPX3, GRIN2A, GSG1L, GUCY1A1, GUCY1A2, GXYLT2, HAPLN3, HERC3, HES1, HES7, HHAT, HHIPL2, HMCN1, HMGA2, HOXA3, HOXA4, HOXC13, HRNR, HS3ST3B1, HS6ST1, HSPA12A, HSPG2, HTRA1, ICAM1, ICAM2, IFFO2, IFI30, IGDCC4, IGFBP3, IGFBP4, IGFBP5, IGFBP7, IL27RA, IL6, IL6R, ILDR2, IMPA2, INA, INPP4B, INS-IGF2, IRAK2, IRF5, IRS1, ITGA4, ITGB3, ITGB3BP, ITGB4, ITGBL1, ITIH5, JUP, KANK2, KBTBD11, KCNA7, KCNAB3, KCNB1, KCNG1, KCNH1, KCNIP3, KCNJ16, KCNK15, KCNK2, KCNQ3, KCNS3, KCP, KIF26B, KIT, KL, KLF6, KLHDC7A, KLRC2, KNDC1, KRT4, KRT81, KYAT1, LAMA5, LAMC2, LAT2, LBHD2, LCN2, LDLRAD2, LGR4, LIMK2, LIPH, LMF1, LMO4, LONRF1, LOXL2, LOXL3, LTB, LYPD1, LZTS1, MACROH2A2, MAEL, MAFK, MAMDC2, MAN1A1, MANSC1, MAP1LC3A, MAP1LC3C, MAP3K8, MAP7, MAPK8IP2, MATK, MCAM, MDGA1, MEGF6, MEST, METRNL, MEX3B, MFGE8, MFSD6, MGAT4A, MGLL, MID1, MID2, MISP, MITF, MLPH, MME, MMP15, MMRN2, MN1, MNX1, MOK, MPZL3, MSLN, MTM1, MTSS2, MXD3, MYH10, MYLIP, MYO1D, MYO5C, MZT1, NAALADL2, NATD1, NCALD, NEBL, NEFL, NEGR1, NEURL3, NFATC2, NFKBIZ, NGF, NIPAL4, NKD2, NME1-NME2, NOS3, NOXA1, NPM2, NPR3, NPTX1, NPTXR, NPY1R, NR1H4, NREP, NRG1, NRK, NRP2, NRXN3, NTF3, NTN1, NTN4, NTNG1, OAS2, OCLN, ODAPH, OLFML2B, OTULINL, PADI1, PAG1, PAMR1, PAPLN, PAPPA, PAPPA2, PARD3B, PCDH20, PCK2, PCYT2, PDE11A, PDE1C, PDE4D, PDE6B, PDE9A, PDGFRB, PDGFRL, PDLIM2, PDLIM4, PDZD7, PELI3, PER3, PEX6, PGM2L1, PIM1, PLAT, PLCXD2, PLEK, PLEKHA7, PLEKHB2, PLEKHG4, PLEKHH2, PLIN4, PLPP3, PLPP4, PNCK, PNMA8A, PNPLA3, POLR3D, PORCN, POU3F3, POU6F1, PPFIA3, PPFIA4, PPME1, PPP1R14C, PPP1R1A, PPP1R3B, PPP1R3G, PPP2R2C, PRDX2, PRICKLE1, PRKCQ, PROCR, PRPS1, PRR16, PRRG4, PRSS23, PSG4, PSG5, PTCH1, PTGES3L-AARSD1, PTGIS, PTGS2, QPCT, RAB17, RAB6B, RASEF, RASGEF1B, RASL12, RCAN3, RDH10, RETREG1, RFLNA, RGS5, RGS9, RILP, RNF157, RNF167, RNFT1, RPL32, RPL36, RPS18, RPS28, RPS6KA5, RPS6KA6, RPUSD4, RRAGD, RTL8B, RUNX2, S100A1, S100A2, S100A4, S1PR3, SAA2, SAA2-SAA4, SCARA3, SCARF1, SCART1, SCD, SDK1, SELENOM, SEMA3B, SEMA3G, SEMA5A, SEMA6A, SEMA7A, SERINC2, SERPINA6, SERPINB8, SERPINE1, SERPINE2, SERPINF2, SERPINH1, SERTAD4, SFRP4, SGMS1, SH3BP1, SH3RF3, SH3TC2, SHANK2, SHC3, SHISA9, SHISAL1, SHROOM3, SIGLEC15, SIK1, SIRT2, SKIDA1, SKP2, SLAIN1, SLC16A13, SLC17A1, SLC17A3, SLC29A2, SLC2A2, SLC34A2, SLC34A3, SLC37A1, SLC3A2, SLC41A1, SLC43A2, SLC4A10, SLC6A12, SLC6A16, SLC7A5, SLC8A1, SLCO3A1, SLCO4A1, SLCO4C1, SLITRK5, SLX1B, SMTNL2, SNAI2, SNAP25, SNX10, SOD2, SORT1, SOX9, SPINT1, SPMAP2, SPMIP1, SPNS3, SPOCK1, SPP1, SRSF12, ST3GAL5, STAT1, STAT4, STAT5A, STC1, STC2, STOX2, STXBP6, STYK1, SUSD5, SYNC, SYNGR3, SYNPO2, SYT16, SYTL1, TAGLN, TAGLN3, TBC1D10C, TBCEL-TECTA, TENT5B, TFCP2L1, TGFB2, TGM1, THSD4, THY1, TICAM2, TINAGL1, TK2, TLL2, TM4SF19, TM7SF2, TMEFF1, TMEM120B, TMEM144, TMEM154, TMEM158, TMEM255A, TMEM8B, TMEM98, TMOD2, TNFAIP2, TNFAIP3, TNFAIP6, TNFAIP8, TNNC1, TNRC6C, TNS1, TPCN1, TPK1, TRABD2B, TRIB1, TRIB2, TRIM47, TRIM6-TRIM34, TRPC3, TRPC4, TSPAN11, TSPAN15, TSPAN18, TSPAN33, TTC39A, TTLL7, TUBA4B, TUBGCP5, TXNRD2, TYMP, UCP2, UGT3A2, ULK2, UNC5B, UPB1, UPK3B, VASN, VAV3, VCAM1, VPS51, VSTM2L, VWA1, WIPF3, WNT2B, WNT5A, WNT5B, WSCD1, XKR7, ZDHHC15, ZHX1-C8orf76, ZHX2, ZMYND12, ZNF385D, ZNF474, ZNF488, ZNF503, ZNF853
